Paper: PMC12711918
Source: Rummagene, which extracts columns of genes from supplementary tables. Genes are given as human symbols even where the study used another organism, and not in the table's order.

Column: 41467_2025_66155_MOESM4_ESM.xlsx-Hap1vsHap2-Ensembl_Gene_ID; 41467_2025_66155_MOESM4_ESM.xlsx-Hap1vsHap2-Gene_Symbol; 41467_2025_66155_MOESM4_ESM.xlsx-Hap1vsHap2-HGNC_ID
Genes (147): ABRAXAS2, ACADSB, ACTR1A, ADD3, ADIRF, ANAPC16, AP3M1, ARHGAP19, ARMH3, ATAD1, ATE1, AVPI1, BAG3, BCCIP, BMPR1A, BOLA2B, BORCS7, BTAF1, BTRC, C10orf88, CACUL1, CALHM2, CCNJ, CCSER2, CFAP70, CHST15, CHST3, CMC4, COX15, CTBP2, DCLRE1A, DDIT4, DDX21, DHX32, DNAJB12, DNAJC9, DNMBP, DUSP22, DUSP7, EEF1AKMT2, EIF4EBP2, EIF5AL1, ENTPD7, ERLIN1, FAM204A, FAS, FBXL15, FBXW4, FKBP1C, FRAT1, GCSH, GOT1, GPAM, GSTM1, GSTT2B, HIF1AN, IFIT3, IFIT5, IFITM1, IKZF5, INPP5A, INPP5F, ITPRIP, JMJD1C, KIFBP, LDB1, LIPA, LRRC20, LZTS2, MARCHF5, MARVELD1, MCU, MICU1, MINPP1, MMRN2, MRPL43, MRPS16, MT1E, MT1M, MTM1, MYPN, NDUFAF8, NHLRC2, NUDT13, NUDT4B, OAT, OGA, PANK1, PCGF5, PCGF6, PDZD8, PGAM1, PI4K2A, PLPP4, POLL, POLR3A, PPIF, PPP1R3C, PPRC1, PRDX3, PTEN, PWWP2B, R3HCC1L, RBMS1, REEP3, RHOBTB1, RTKN2, RUFY2, SAR1A, SCD, SEC23IP, SFXN2, SFXN3, SGPL1, SHLD2, SHOC2, SLC25A16, SLC25A28, SLC35F2, SLC68A1, SLF2, SLK, SMNDC1, STK32C, SUFU, SYT15B, TAF1, TBC1D12, TM9SF3, TNKS2, TRIM8, TRUB1, TSPAN14, TWNK, TYSND1, UBTD1, USP54, VPS26A, VTI1A, WBP1L, ZCCHC24, ZFYVE27, ZNF511, ZNF518A, ZNF664, ZNG1E, ZRANB1

Column: 41467_2025_66155_MOESM4_ESM.xlsx-Hap1vshg38-Ensembl_Gene_ID
Genes (434): AATF, ABR, ABRAXAS2, ACADSB, ACTG1, ACTR1A, ACTR1B, ADAM12, ADD3, ADI1, ADIPOR2, ADIRF, AGK, AGPAT1, AGPAT5, AIFM2, AKAP17A, AKT3, ALDH18A1, ANAPC16, AP3M1, APEX1, ARHGAP11A, ARHGAP19, ARHGEF26, ARMH3, ASF1B, ATAD1, ATE1, ATG16L1, ATMIN, ATP23, AVPI1, B3GALNT2, BAG3, BCCIP, BCL7A, BFAR, BMPR1A, BORCS5, BORCS7, BRD2, BTAF1, BTBD7, BTN2A1, BTRC, BUB3, C10orf88, C1GALT1C1, C1RL, C6orf47, C8orf33, CACFD1, CACUL1, CALHM2, CANX, CASP8AP2, CCDC186, CCDC92, CCNJ, CCSER2, CDIP1, CEP170, CEP20, CEP55, CETN2, CFAP70, CHST15, CHST3, CMKLR2, CMTR2, CNTNAP3C, COX15, CPLANE2, CRK, CSNK2B, CTBP2, CTIF, CTSO, CUTA, CWC25, DAXX, DBT, DCAF11, DCLRE1A, DDAH2, DDIT4, DDX21, DDX24, DDX39B, DENND11, DHRS11, DHRS4, DHRSX, DHX32, DLC1, DLX1, DNAJB12, DNAJC18, DNAJC9, DNMBP, DSEL, DUSP14, DUSP16, DUSP5, DUSP7, DXO, E2F2, EEF1AKMT2, EEF2K, EEFSEC, EIF4EBP2, EIF5AL1, EMC9, ENTPD7, ENTREP3, ERI1, ERLIN1, EVI2A, F8A1, FAM120B, FAM149B1, FAM167A, FAM204A, FAM20C, FAN1, FAS, FBXL15, FBXO17, FBXO42, FBXW4, FKBPL, FRAT1, GARRE1, GATAD2B, GCNT2, GCSH, GFER, GLIS2, GON7, GOT1, GPAM, GPANK1, GPSM3, GREM1, GSTM1, GSTT2B, H2AC25, HHAT, HIF1AN, HLA-A, HLA-E, HMGN4, HMOX2, HNRNPR, HSPA1A, HSPA1B, HSPA1L, IBTK, ID3, IDE, IER3, IFIT3, IFIT5, IKZF5, INPP5A, INPP5F, ITPK1, ITPRIP, JMJD1C, KBTBD4, KCNIP3, KCTD11, KIAA1143, KIFBP, KIFC1, KLF13, KRTAP1-5, KRTAP2-3, LDB1, LIPA, LOC102724200, LPCAT1, LRP6, LRRC20, LSM14A, LTN1, LYSET, LZTS2, MAML1, MANBAL, MARCHF5, MARCHF8, MARF1, MARVELD1, MCU, MED22, MEF2D, METAP1D, METRNL, METTL9, MFHAS1, MICB, MICU1, MIF, MINPP1, MLLT6, MLXIP, MMRN2, MOAP1, MOB2, MOSMO, MRM1, MRPL43, MRPL45, MRPS16, MTMR10, MTMR9, MXI1, MYPN, MZT2B, NAP1L4, NAPEPLD, NBPF8, NDUFAF8, NECAP2, NEDD8, NEIL2, NEU1, NFATC4, NFKBIB, NFKBIL1, NHLRC2, NIPA1, NIPA2, NKRF, NLGN2, NOL8, NOP9, NRM, NSMCE3, NSMCE4A, NUDT13, NUDT4, NUDT4B, OAT, OGA, ORAI1, OTUB2, OTUD5, PANK1, PBX2, PCDHB5, PCGF5, PCGF6, PCMTD2, PCNX1, PDZD8, PEX5, PGAM1, PHLDA2, PI4K2A, PIGW, PIM2, PINX1, PIP4P1, PLCL2, PLPP4, POLL, POLR3A, POMZP3, PPIF, PPP1R10, PPP1R11, PPP1R18, PPP1R3B, PPP1R3C, PPP2R2D, PPRC1, PPT2, PRAF2, PRAG1, PRDX3, PRKAR2B, PROM2, PRR3, PRXL2B, PSMB8, PTDSS2, PWWP2B, PYCR3, R3HCC1L, RAD17, RASA3, RASSF7, RBFOX2, RBMS1, RCC2, REEP3, RETSAT, REXO4, RFLNB, RHOBTB1, RNF135, RNF139, RNF187, ROCK1, RPS17, RPS2, RRN3, RTKN2, RUFY2, RWDD2B, RXRB, RYBP, SAR1A, SCD, SCG5, SEC23IP, SERTAD4, SESN2, SFXN2, SFXN3, SGPL1, SGPP1, SH3D19, SHLD2, SHOC2, SINHCAF, SKA1, SLC16A1, SLC19A1, SLC25A16, SLC25A24, SLC25A28, SLC25A6, SLC35A2, SLC37A4, SLC39A7, SLC52A2, SLC68A1, SLF2, SLK, SMCR8, SMDT1, SMIM10L1, SMNDC1, SRC, SRGAP2C, STING1, STK32C, SUFU, SURF4, SURF6, SYNRG, SYT15B, SZRD1, TAF9, TAP2, TAPBP, TBC1D12, TCAF2, TCF19, TCF20, TFE3, TGOLN2, TIGD5, TIMM22, TINF2, TM9SF1, TM9SF3, TMEM102, TMEM42, TMEM50B, TNKS, TNKS2, TNRC6A, TOLLIP, TOP3A, TPBG, TRIM26, TRIM27, TRIM39, TRIM69, TRIM8, TRUB1, TSEN34, TSPAN14, TTC5, TUBB, TUBB2A, TWIST2, TWNK, TYSND1, UBE2A, UBR7, UBTD1, USP54, VAMP7, VASN, VCL, VPS26A, VTI1A, WBP1L, WDR73, WDR81, WNT3, XYLT1, YTHDC1, YWHAE, ZBED1, ZBTB12, ZBTB22, ZBTB4, ZBTB9, ZC3H3, ZCCHC24, ZDBF2, ZFP1, ZFYVE27, ZNF197, ZNF251, ZNF322, ZNF35, ZNF436, ZNF496, ZNF511, ZNF518A, ZNF623, ZNF664, ZNF780A, ZNF85, ZRANB1, ZSCAN2

Column: 41467_2025_66155_MOESM4_ESM.xlsx-Hap1vshg38-Gene_Symbol; 41467_2025_66155_MOESM4_ESM.xlsx-Hap1vshg38-HGNC_ID
Genes (433): AATF, ABR, ABRAXAS2, ACADSB, ACTG1, ACTR1A, ACTR1B, ADAM12, ADD3, ADI1, ADIPOR2, ADIRF, AGK, AGPAT1, AGPAT5, AIFM2, AKAP17A, AKT3, ALDH18A1, ANAPC16, AP3M1, APEX1, ARHGAP11A, ARHGAP19, ARHGEF26, ARMH3, ASF1B, ATAD1, ATE1, ATG16L1, ATMIN, ATP23, AVPI1, B3GALNT2, BAG3, BCCIP, BCL7A, BFAR, BMPR1A, BORCS5, BORCS7, BRD2, BTAF1, BTBD7, BTN2A1, BTRC, BUB3, C10orf88, C1GALT1C1, C1RL, C6orf47, C8orf33, CACFD1, CACUL1, CALHM2, CANX, CASP8AP2, CCDC186, CCDC92, CCNJ, CCSER2, CDIP1, CEP170, CEP20, CEP55, CETN2, CFAP70, CHST15, CHST3, CMKLR2, CMTR2, CNTNAP3C, COX15, CPLANE2, CRK, CSNK2B, CTBP2, CTIF, CTSO, CUTA, CWC25, DAXX, DBT, DCAF11, DCLRE1A, DDAH2, DDIT4, DDX21, DDX24, DDX39B, DENND11, DHRS11, DHRS4, DHRSX, DHX32, DLC1, DLX1, DNAJB12, DNAJC18, DNAJC9, DNMBP, DSEL, DUSP14, DUSP16, DUSP5, DUSP7, DXO, E2F2, EEF1AKMT2, EEF2K, EEFSEC, EIF4EBP2, EIF5AL1, EMC9, ENTPD7, ENTREP3, ERI1, ERLIN1, EVI2A, F8A1, FAM120B, FAM149B1, FAM167A, FAM204A, FAM20C, FAN1, FAS, FBXL15, FBXO17, FBXO42, FBXW4, FKBPL, FRAT1, GARRE1, GATAD2B, GCNT2, GCSH, GFER, GLIS2, GON7, GOT1, GPAM, GPANK1, GPSM3, GREM1, GSTM1, GSTT2B, H2AC25, HHAT, HIF1AN, HLA-A, HLA-E, HMGN4, HMOX2, HNRNPR, HSPA1A, HSPA1B, HSPA1L, IBTK, ID3, IDE, IER3, IFIT3, IFIT5, IKZF5, INPP5A, INPP5F, ITPK1, ITPRIP, JMJD1C, KBTBD4, KCNIP3, KCTD11, KIAA1143, KIFBP, KIFC1, KLF13, KRTAP1-5, KRTAP2-3, LDB1, LIPA, LPCAT1, LRP6, LRRC20, LSM14A, LTN1, LYSET, LZTS2, MAML1, MANBAL, MARCHF5, MARCHF8, MARF1, MARVELD1, MCU, MED22, MEF2D, METAP1D, METRNL, METTL9, MFHAS1, MICB, MICU1, MIF, MINPP1, MLLT6, MLXIP, MMRN2, MOAP1, MOB2, MOSMO, MRM1, MRPL43, MRPL45, MRPS16, MTMR10, MTMR9, MXI1, MYPN, MZT2B, NAP1L4, NAPEPLD, NBPF8, NDUFAF8, NECAP2, NEDD8, NEIL2, NEU1, NFATC4, NFKBIB, NFKBIL1, NHLRC2, NIPA1, NIPA2, NKRF, NLGN2, NOL8, NOP9, NRM, NSMCE3, NSMCE4A, NUDT13, NUDT4, NUDT4B, OAT, OGA, ORAI1, OTUB2, OTUD5, PANK1, PBX2, PCDHB5, PCGF5, PCGF6, PCMTD2, PCNX1, PDZD8, PEX5, PGAM1, PHLDA2, PI4K2A, PIGW, PIM2, PINX1, PIP4P1, PLCL2, PLPP4, POLL, POLR3A, POMZP3, PPIF, PPP1R10, PPP1R11, PPP1R18, PPP1R3B, PPP1R3C, PPP2R2D, PPRC1, PPT2, PRAF2, PRAG1, PRDX3, PRKAR2B, PROM2, PRR3, PRXL2B, PSMB8, PTDSS2, PWWP2B, PYCR3, R3HCC1L, RAD17, RASA3, RASSF7, RBFOX2, RBMS1, RCC2, REEP3, RETSAT, REXO4, RFLNB, RHOBTB1, RNF135, RNF139, RNF187, ROCK1, RPS17, RPS2, RRN3, RTKN2, RUFY2, RWDD2B, RXRB, RYBP, SAR1A, SCD, SCG5, SEC23IP, SERTAD4, SESN2, SFXN2, SFXN3, SGPL1, SGPP1, SH3D19, SHLD2, SHOC2, SINHCAF, SKA1, SLC16A1, SLC19A1, SLC25A16, SLC25A24, SLC25A28, SLC25A6, SLC35A2, SLC37A4, SLC39A7, SLC52A2, SLC68A1, SLF2, SLK, SMCR8, SMDT1, SMIM10L1, SMNDC1, SRC, SRGAP2C, STING1, STK32C, SUFU, SURF4, SURF6, SYNRG, SYT15B, SZRD1, TAF9, TAP2, TAPBP, TBC1D12, TCAF2, TCF19, TCF20, TFE3, TGOLN2, TIGD5, TIMM22, TINF2, TM9SF1, TM9SF3, TMEM102, TMEM42, TMEM50B, TNKS, TNKS2, TNRC6A, TOLLIP, TOP3A, TPBG, TRIM26, TRIM27, TRIM39, TRIM69, TRIM8, TRUB1, TSEN34, TSPAN14, TTC5, TUBB, TUBB2A, TWIST2, TWNK, TYSND1, UBE2A, UBR7, UBTD1, USP54, VAMP7, VASN, VCL, VPS26A, VTI1A, WBP1L, WDR73, WDR81, WNT3, XYLT1, YTHDC1, YWHAE, ZBED1, ZBTB12, ZBTB22, ZBTB4, ZBTB9, ZC3H3, ZCCHC24, ZDBF2, ZFP1, ZFYVE27, ZNF197, ZNF251, ZNF322, ZNF35, ZNF436, ZNF496, ZNF511, ZNF518A, ZNF623, ZNF664, ZNF780A, ZNF85, ZRANB1, ZSCAN2

Column: 41467_2025_66155_MOESM4_ESM.xlsx-Hap2vshg38-Ensembl_Gene_ID
Genes (295): AATF, ABR, ACTG1, ACTR1B, ADI1, ADIPOR2, AGPAT1, AGPAT5, AKAP17A, AKT3, APEX1, ARHGAP11A, ARHGEF26, ASF1B, ATG16L1, ATMIN, B3GALNT2, BCL7A, BFAR, BOLA2B, BORCS5, BTBD7, BTN2A1, C1GALT1C1, C1RL, C6orf47, C8orf33, CACFD1, CANX, CASP8AP2, CBX3, CCDC92, CDIP1, CENPN, CEP170, CEP20, CETN2, CMC4, CMKLR2, CMTR2, CNTNAP3C, CPLANE2, CRK, CSNK2B, CTIF, CTSO, CUTA, CWC25, DAXX, DBT, DCAF11, DDAH2, DDX24, DDX39B, DENND11, DHRSX, DLX1, DNAJC18, DSEL, DUSP14, DUSP16, DUSP22, DXO, E2F2, EEF2K, EEFSEC, EIF4A3, EMC9, ENTREP3, ERI1, EVI2A, F8A1, FAM120B, FAM167A, FAM20C, FAN1, FBXO17, FBXO42, FKBP1C, FKBPL, GARRE1, GATAD2B, GCNT2, GCSH, GFER, GLIS2, GON7, GPANK1, GPSM3, GREM1, H2AC25, HHAT, HLA-A, HLA-E, HMGN4, HMOX2, HNRNPR, HSPA1A, HSPA1B, HSPA1L, IBTK, ID3, IER3, IFITM1, ITPK1, KBTBD4, KCNIP3, KCTD11, KIAA1143, KIFC1, KLF13, KRTAP1-5, KRTAP2-3, LOC102724200, LPCAT1, LRP6, LSM14A, LTN1, LYSET, MAML1, MANBAL, MARCHF8, MARF1, MED22, MEF2D, METAP1D, METRNL, METTL9, MFHAS1, MICB, MIF, MLLT6, MLXIP, MOAP1, MOB2, MOSMO, MRM1, MRPL45, MT1E, MT1M, MTM1, MTMR10, MTMR9, MZT2B, NAP1L4, NAPEPLD, NBPF8, NECAP2, NEDD8, NEIL2, NEU1, NFATC4, NFKBIB, NFKBIL1, NIPA1, NIPA2, NKRF, NLGN2, NOL8, NOP9, NRM, NSMCE3, NUDT4, NUDT4B, ORAI1, OTUB2, OTUD5, PBX2, PCDHB5, PCMTD2, PCNX1, PEX5, PHLDA2, PIGW, PIM2, PINX1, PIP4P1, PLCL2, POMZP3, PPP1R10, PPP1R11, PPP1R18, PPP1R3B, PPT2, PRAF2, PRKAR2B, PRR3, PRXL2B, PSMB8, PTDSS2, PTEN, PYCR3, RAD17, RASA3, RASSF7, RBFOX2, RCC2, RETSAT, REXO4, RFLNB, RNF135, RNF139, RNF187, ROCK1, RPS17, RPS2, RRN3, RWDD2B, RXRB, RYBP, SCG5, SERTAD4, SESN2, SGPP1, SH3D19, SINHCAF, SKA1, SLC16A1, SLC19A1, SLC25A24, SLC25A6, SLC35A2, SLC35F2, SLC37A4, SLC39A7, SLC52A2, SMCR8, SMDT1, SMIM10L1, SRC, SRGAP2C, STING1, SURF4, SURF6, SYNRG, SZRD1, TAF1, TAF9, TAP2, TAPBP, TCAF2, TCF19, TCF20, TFE3, TGOLN2, TIGD5, TIMM22, TINF2, TM9SF1, TMEM102, TMEM42, TMEM50B, TNKS, TNRC6A, TOLLIP, TOP3A, TPBG, TRIM26, TRIM27, TRIM39, TRIM69, TSEN34, TTC5, TUBB, TUBB2A, TWIST2, UBE2A, UBR7, VAMP7, VASN, WDR73, WDR81, WNT3, XYLT1, YTHDC1, YWHAE, ZBED1, ZBTB12, ZBTB22, ZBTB4, ZBTB9, ZDBF2, ZFP1, ZNF197, ZNF251, ZNF322, ZNF35, ZNF436, ZNF496, ZNF623, ZNF780A, ZNF85, ZNG1A, ZNG1E, ZSCAN2

Column: 41467_2025_66155_MOESM4_ESM.xlsx-Hap2vshg38-Gene_Symbol; 41467_2025_66155_MOESM4_ESM.xlsx-Hap2vshg38-HGNC_ID
Genes (294): AATF, ABR, ACTG1, ACTR1B, ADI1, ADIPOR2, AGPAT1, AGPAT5, AKAP17A, AKT3, APEX1, ARHGAP11A, ARHGEF26, ASF1B, ATG16L1, ATMIN, B3GALNT2, BCL7A, BFAR, BOLA2B, BORCS5, BTBD7, BTN2A1, C1GALT1C1, C1RL, C6orf47, C8orf33, CACFD1, CANX, CASP8AP2, CBX3, CCDC92, CDIP1, CENPN, CEP170, CEP20, CETN2, CMC4, CMKLR2, CMTR2, CNTNAP3C, CPLANE2, CRK, CSNK2B, CTIF, CTSO, CUTA, CWC25, DAXX, DBT, DCAF11, DDAH2, DDX24, DDX39B, DENND11, DHRSX, DLX1, DNAJC18, DSEL, DUSP14, DUSP16, DUSP22, DXO, E2F2, EEF2K, EEFSEC, EIF4A3, EMC9, ENTREP3, ERI1, EVI2A, F8A1, FAM120B, FAM167A, FAM20C, FAN1, FBXO17, FBXO42, FKBP1C, FKBPL, GARRE1, GATAD2B, GCNT2, GCSH, GFER, GLIS2, GON7, GPANK1, GPSM3, GREM1, H2AC25, HHAT, HLA-A, HLA-E, HMGN4, HMOX2, HNRNPR, HSPA1A, HSPA1B, HSPA1L, IBTK, ID3, IER3, IFITM1, ITPK1, KBTBD4, KCNIP3, KCTD11, KIAA1143, KIFC1, KLF13, KRTAP1-5, KRTAP2-3, LPCAT1, LRP6, LSM14A, LTN1, LYSET, MAML1, MANBAL, MARCHF8, MARF1, MED22, MEF2D, METAP1D, METRNL, METTL9, MFHAS1, MICB, MIF, MLLT6, MLXIP, MOAP1, MOB2, MOSMO, MRM1, MRPL45, MT1E, MT1M, MTM1, MTMR10, MTMR9, MZT2B, NAP1L4, NAPEPLD, NBPF8, NECAP2, NEDD8, NEIL2, NEU1, NFATC4, NFKBIB, NFKBIL1, NIPA1, NIPA2, NKRF, NLGN2, NOL8, NOP9, NRM, NSMCE3, NUDT4, NUDT4B, ORAI1, OTUB2, OTUD5, PBX2, PCDHB5, PCMTD2, PCNX1, PEX5, PHLDA2, PIGW, PIM2, PINX1, PIP4P1, PLCL2, POMZP3, PPP1R10, PPP1R11, PPP1R18, PPP1R3B, PPT2, PRAF2, PRKAR2B, PRR3, PRXL2B, PSMB8, PTDSS2, PTEN, PYCR3, RAD17, RASA3, RASSF7, RBFOX2, RCC2, RETSAT, REXO4, RFLNB, RNF135, RNF139, RNF187, ROCK1, RPS17, RPS2, RRN3, RWDD2B, RXRB, RYBP, SCG5, SERTAD4, SESN2, SGPP1, SH3D19, SINHCAF, SKA1, SLC16A1, SLC19A1, SLC25A24, SLC25A6, SLC35A2, SLC35F2, SLC37A4, SLC39A7, SLC52A2, SMCR8, SMDT1, SMIM10L1, SRC, SRGAP2C, STING1, SURF4, SURF6, SYNRG, SZRD1, TAF1, TAF9, TAP2, TAPBP, TCAF2, TCF19, TCF20, TFE3, TGOLN2, TIGD5, TIMM22, TINF2, TM9SF1, TMEM102, TMEM42, TMEM50B, TNKS, TNRC6A, TOLLIP, TOP3A, TPBG, TRIM26, TRIM27, TRIM39, TRIM69, TSEN34, TTC5, TUBB, TUBB2A, TWIST2, UBE2A, UBR7, VAMP7, VASN, WDR73, WDR81, WNT3, XYLT1, YTHDC1, YWHAE, ZBED1, ZBTB12, ZBTB22, ZBTB4, ZBTB9, ZDBF2, ZFP1, ZNF197, ZNF251, ZNF322, ZNF35, ZNF436, ZNF496, ZNF623, ZNF780A, ZNF85, ZNG1A, ZNG1E, ZSCAN2
